Source: Rummagene, which extracts columns of genes from supplementary tables. Genes are given as human symbols even where the study used another organism, and not in the table's order.

Genes (411): TGFBR2 GALNT5 B4GALT6 GPX2 IFIT3 E2F8 PLAT PDZK1IP1 DDAH1 GGA2 NOX4 PLEKHG5 TRPM7 DNAI3 SLC34A3 PLAAT3 DGKG MBOAT1 PAQR9 CD101 C7orf57 KBTBD7 TFF3 AOAH VIPR1 ID2 AQP1 ADISSP TAF4B ABCC1 KLF6 PDK4 SAXO4 DCT GPR157 CD55 EFNB2 DEGS1 SLCO4C1 PRDM16 SLC52A3 SULT2B1 MGAM ASS1 HOPX TFCP2L1 VWCE CLCN2 DIO1 TMC7 FCGBP PACC1 USP18 EPHB2 ENPEP SLC2A8 DGKA FYN KIF12 EXOC3L4 SGK2 HIGD1A ANXA7 ZBTB16 NINJ1 MSMO1 NQO1 DOCK8 SFN C3orf52 MYZAP UGT2B7 GATM TXNRD1 CLIC6 KRT20 DCST2 GPRC5A FOSL1 G6PC1 RUSF1 DHCR24 OXCT1 IDH1 PTPRR BMP2 GPR108 ABCB1 GNPDA1 RAB27A ACAT1 ATP11A TLCD2 SEPTIN4 GJB2 SLC22A4 HPGDS ARHGEF3 SEPTIN5 CAPG NXPE3 PPP1R16B LRAT CPQ AXL THEM6 SLC28A2 RESF1 TMEM65 AHNAK FGL2 LZTR1 SLC2A2 RUNDC3B TMT1A SLC25A42 SLC13A2 ADSS2 DUSP12 RELL1 GALK1 PGAP1 SLC16A1 ARNT2 REPS2 PLK3 BDH1 OLAH RBP1 SLC37A2 SLC22A23 STEAP2 MMP15 GSTP1 SMOX TMEM51 BTD CYP2C18 RCAN1 MAFB PAPPA2 FBP1 PLAUR G6PD AP1S3 CASD1 GIP ADGRG1 PYROXD2 LRRC8E TMEM116 KIF2C PDXK ZFP37 ITIH5 AGXT2 RFLNB LMNA GSR LGALS3 PAOX MBOAT2 HEPACAM2 EGR1 LRRC28 MAVS BLTP3B VKORC1 ABCB11 DECR1 ANXA1 AGR2 ARHGAP6 SCOC WDR91 MARCKSL1 FDFT1 KLHL13 DNM3 VLDLR SH3PXD2B GDF9 SUCNR1 ADCY3 RGCC UNC5B PHLDA1 ACOT12 SCNN1G HTATIP2 ZC3H13 NRARP CASP3 CLCA1 FGGY LAMC2 KRT7 GSN SLC35D1 SPMIP3 PIPOX MECOM GDPD1 DAB1 TMIGD1 CAPN9 FER1L6 MACC1 NAALADL2 RAB11FIP5 GSTM5 ASAP1 EIF5A2 CYP3A7 PSAT1 ELAPOR1 C2CD2 FERMT1 ZWILCH PGM2 SIPA1L2 IL1R2 LCN2 ABCG5 ECT2 FOS IDI1 GASK1B SYTL2 ST3GAL5 SLC4A4 LHFPL2 PRKAR2B BBS9 TM4SF4 TMX4 AKR1B10 GSTM3 REP15 LZTS3 ANGPTL4 MLPH MCOLN3 PM20D1 MPZL3 ENTPD5 RASGEF1B FHDC1 AKR1E2 CDK20 MLANA PARP12 ANO6 PCCB CAPN2 OPN3 TCTN3 ACOX2 SLC35G1 PTRH1 DNASE1 TERT NR2E3 MGST2 ST3GAL3 EMP1 HAUS5 LRATD1 PRR15 ECM1 DIPK2A GJB1 FSTL4 CXXC5 PHLDB2 RDH16 PLEKHB1 SDR16C5 INSL5 SARDH COX6B2 EREG PRRG4 VNN1 CREB3L4 MYC PLAGL1 SPINK4 CAPN15 ST6GALNAC1 PHKA1 GPR151 CLDN1 ARHGEF28 SLC5A12 ANO7 IFRD1 SOFU1 TSPAN8 SGK1 GPR155 LRRC4 TMBIM1 EGFL6 FKBP5 SDCBP2 SAPCD2 PPARGC1A PIWIL2 GHRL ERN2 UNC93A FAM162A COBL HBEGF PGD ARSG FHL2 GOLM1 SQOR XPNPEP2 SLC43A2 RDH5 SLC25A24 YIF1B MTHFR CYP51A1 KRT23 BCAS1 ABI2 KCNH1 MME IGSF11 NIPAL1 PRND MUC2 BICD1 ATP6V0A1 RNF157 LDLR ATL1 RRM2 S100B DMXL2 SRXN1 CMAS ACOT1 DSE TDRP LMO1 UGDH DHRS3 COX7A2L CA8 CD44 CCN1 DUSP6 CLCN6 PRXL2A DENND4C SECTM1 MYOF GSTA3 GAS6 SOX9 AKAP19 TTC3 MEST SLC9A2 SLC47A1 IGFALS LPIN2 TENM3 GCLC ACOT9 PGRMC2 CLN6 MXD1 GML DUSP1 CLDN19 STK17B ARMCX3 UGT2B10 HSD17B13 CFTR GLOD5 ZDHHC2 LIPF MMP7 XYLB GCNT1 MYORG NFKBIA IL33 POF1B MPZL2 CYP2U1 DDX60 AQP8 HAO2 CSRP3 STYK1 SPTSSB TKT B4GALT1 CYP4A11 CYP2W1 ATP2A3 PLSCR1 ATOH1
Column: pnas.1810633116.sd02.xls-Affected_genes-Symbol

Paper: PMC6410795
